Source: Rummagene, which extracts columns of genes from supplementary tables. Genes are given as human symbols even where the study used another organism, and not in the table's order.

Genes (7): HGF IFNG IL10 IL4 IL6 IL7 LTA
Column: 12958_2015_Article_117.nxml--Symbol
Caption: protein expression significantly increased in tEP oviducts compared to control are listed in Table **1**  The effect of ADM treatment on the up-regulated cytokines in tubal ectopic pregnancy (tEP) oviducts (N = 5)Fold changePro-inflammatory cytokinesGM-CSFIL-7IFN-gammaTNF-betaAnti-inflammatory cytokinesIL-10HGFPro- and anti-inflammatory cytokinesIL-4IL-6

Paper: PMC4635555
